Paper: PMC3766266 (part 72 of 105)
Gene lists read by software from the paper's tables and supplementary files (Rummagene). Names were converted to human gene symbols, whatever the organism studied; row order is not kept.

Column: 1476-4598-12-70-S6.xlsx-c2_all_v3_1_symbols_7ARACNE_FAe-Unnamed_219
Genes (457): A2M, ABCA5, ABHD17B, ABHD17C, ABHD6, ACBD4, ACOT9, ACOX1, ACTA2, ADAM17, ADAP1, ADGRG2, ADGRL2, AKR1B1, ALAS1, ALB, ALDH1A1, ALDH1A3, AMPD2, ANKLE2, ANPEP, AP3M1, APOF, APOO, ARHGAP10, ARHGAP22, ARID5B, ARLN, ART3, ATG2A, ATP11A, ATP1B1, ATP6V0C, ATP6V0E1, ATR, ATRNL1, ATXN7L1, B3GNT9, BACE1, BCKDHA, BCS1L, BHLHE40, BMP5, BOK, BST2, BTBD1, BTBD8, BUB1, C1S, C3, CACNA1A, CACNA1I, CACNB3, CAPG, CASQ2, CBFA2T2, CBFA2T3, CBR1, CCL1, CCL5, CCND3, CCT3, CD28, CD79B, CDC23, CDK1, CDK2, CEMIP2, CENPI, CEP128, CERS6, CGGBP1, CHD9, CHEK1, CHRDL1, CLCA1, CLCN2, CLDN3, CLDN5, CLEC11A, CLGN, CNPY3, CNST, COG1, COL6A1, COXFA4L3, CP, CPLX1, CRABP2, CREB3L2, CRYGA, CST3, CTSB, CTTN, CXCL12, CXCL3, CXCR3, CXCR4, CYP51A1, DAZ1, DDB2, DDIT3, DEFB116, DHFR, DHRS3, DHTKD1, DIDO1, DLAT, DNAJB1, DNAJC12, DOCK10, DPEP2, DR1, DSCC1, DTX3L, DUSP1, DUSP9, ECPAS, EFNB2, EGFL6, EIF2S2, EIF3E, EIF4EBP2, EME1, ENO3, ENPP4, ENTPD4, ENTPD6, EPCAM, EPHA5, ERCC1, ERCC5, ERG28, ERI1, ERLIN2, ERMP1, ERP29, EXOSC8, F2R, FADS3, FAM217A, FARSB, FBL, FGD1, FGFRL1, FH, FHIP1B, FKBP9, FLNB, FMOD, FRMD3, FRMD4B, FRRS1, FRYL, FUT8, FYB1, G0S2, GAP43, GDA, GDPD1, GHR, GINS1, GIPC1, GLCE, GLMP, GNPDA1, GOLGA5, GP5, GPN3, GRB10, GRK5, GSE1, GSTP1, GTF3C6, H2AC11, H2BC21, HACD4, HCK, HDAC2, HELZ, HLA-DOB, HMGB2, HOGA1, HRAS, HRH1, HRH4, HSPA14, HSPB6, ID3, IFRD2, IGF1R, IHO1, IL13RA2, IL1B, IL22RA1, INHBA, IPO7, ISG15, ITGB4, JAM2, KCNE3, KDM4B, KIF11, KLF2, KLF3, KLHL30, KLHL8, KRABD3, KRT16, KRT222, LAMA3, LAMC2, LCP2, LETMD1, LGALSL, LHFPL6, LIFR, LNPEP, LRRC17, LRRC34, LTBP3, LYN, LYPD6B, MAFF, MAP1B, MAP1LC3B, MAPK15, MBD3, MCM6, MED13L, MEF2A, MEIS1, MEIS2, MFSD2A, MGP, MICAL2, MIMS1, MKRN1, MMUT, MRFAP1L1, MRM3, MRPL27, MRPS15, MRPS7, MS4A1, MS4A12, MSI2, MT1G, MTAP, MTERF1, MTG2, MYO1F, MYOM1, NAA10, NAB1, NAMPT, NBL1, NDC80, NFATC1, NFE2L2, NFKBIA, NFYB, NFYC, NIPA1, NOLC1, NOTCH2, NRG2, NRP1, NSF, NTN4, NTRK3, NUP153, NWD2, ODAD2, OPRK1, OR5B17, OR5M8, OR6X1, ORAI2, OSBPL3, OTULINL, PACSIN1, PAPSS2, PARK7, PARP1, PARVA, PAXIP1, PCDH8, PCDHGA4, PCYT2, PDE3B, PDS5B, PEG10, PGLYRP1, PHF3, PHIP, PHLDA1, PHLDB1, PIGA, PIM2, PKIA, PLCB1, PLEKHF1, PLEKHO1, PLK1, PLOD2, PLSCR4, PLTP, POLR1D, POLR2L, POPDC3, PPARA, PPBP, PPP1R11, PPP1R14C, PRAMEF8, PRC1, PRCC, PRDX4, PREX1, PRKRA, PRSS57, PSMB9, PSMC1, PSMC5, PSMD14, PTAFR, PTPN14, PVALB, RAD54L, RALGAPA1, RARB, RASIP1, RASSF4, RASSF7, RBBP8, RGS2, RLN2, RMC1, RMI1, RNF43, RPL10A, RPL14, RPS19, RPS24, RPS27A, RPSA, RRM2, RTKN, RUFY3, SCAND1, SCARF2, SDHB, SEC14L1, SEC23IP, SEC24B, SEMA3D, SEMA6A, SERPINB1, SERPINE2, SF3A2, SIN3A, SKIL, SLC25A1, SLC25A12, SLC25A5, SLC27A2, SLC2A4RG, SLC2A5, SLC35B1, SLC44A1, SLC5A6, SLC6A12, SLC9A6, SMAD7, SMARCD2, SMC4, SMG5, SNRNP48, SOCS3, SOS1, SP100, SPC25, SPIN4, SRD5A2, SSTR2, STAG1, STAP1, STRN3, STXBP6, SUMO1, SUSD6, SYCE1, TARDBP, TASOR, TBC1D3G, TCEA3, TFE3, TGM2, THBS2, THYN1, TIMP2, TINAG, TMEM54, TMSB4X, TNIP1, TNRC6A, TOM1, TOMM34, TOP2A, TPCN2, TPK1, TPM4, TPPP3, TPX2, TRAF5, TRAF6, TRAPPC9, TRIM3, TRIM33, TRIM44, TUBB4B, TXNRD1, UBC, UBE2D1, UBE2H, UBE2I, UBE2L6, UBE2S, UGT8, UPB1, USF3, USP10, USP13, VAMP8, VIPAS39, VIPR1, VXN, WDR41, WDR43, WDR72, WDR90, WWC3, XBP1, ZBTB37, ZCCHC2, ZDHHC5, ZFAND1, ZHX3, ZNF14, ZNF175, ZNF217, ZNF266, ZNF503, ZNF638, ZNF644, ZNF71

Column: 1476-4598-12-70-S6.xlsx-c2_all_v3_1_symbols_7ARACNE_FAe-Unnamed_220
Genes (463): ABCB7, ADAM19, ADAMTS18, ADAMTS9, ADCY4, ADNP, AGAP1, AGK, AHCTF1, AK7, AKR1C3, ALS2, AMD1, AMFR, ANG, ANKRD34B, ANKRD39, ANKRD52, ANO6, ANXA9, APOBEC3B, ARHGAP45, ARHGAP5, ARHGDIB, ARHGEF7, ARHGEF9, ARMC6, ASB15, ASF1B, ASNS, ATAD1, ATF2, ATP2B3, ATP6V1C1, AVEN, AVL9, BACE1, BATF3, BCL3, BCL7A, BDH1, BNIP3L, BST1, BUB1B, C1QA, C1RL, C4A, CACNB4, CALD1, CAP1, CCAR2, CCDC12, CCP110, CD180, CD24, CD247, CD300C, CD47, CD8B, CDC16, CDH5, CDK1, CDK5, CDK7, CDKN3, CEACAM5, CEBPD, CETN2, CFI, CHGA, CHN2, CLCNKA, CLIP1, CNP, COL16A1, COL4A4, COL6A1, CPE, CPNE7, CRIP1, CRISPLD2, CSF3, CSNK1E, CTNNB1, CXCR5, CYBB, CYP2S1, DAG1, DCP1A, DDIT3, DDRGK1, DDX52, DDX60, DECR2, DEDD2, DEFB119, DGKI, DGKZ, DHX9, DIMT1, DLST, DNAJC5B, DNM1, DPEP3, DUSP8, E2F8, EBNA1BP2, EDEM1, EDNRA, EFNB2, EIF2S1, EIF3F, EIF3K, ELFN2, EMP1, EN1, ENDOD1, ENPP2, ENTR1, EOLA1, EPB41L4B, ERAL1, ERCC2, ERG28, ERN1, EVC, EXOC3, EYA2, EYA4, FAM111A, FAM20A, FAM32A, FAXDC2, FGF3, FKBP1A, FKBP7, FLI1, FLNB, FNBP1, FOXA1, FYN, GAL3ST1, GALM, GALNT14, GATA3, GDF15, GFPT1, GHITM, GINS2, GLA, GLDC, GLIPR2, GLMN, GNA11, GNL1, GPATCH2L, GPBP1L1, GPLD1, GPR101, GPR156, GRB10, GTF3A, GZMK, H2AX, H2BC11, H3C6, HCRT, HDAC9, HLA-A, HLTF, HNRNPUL1, HOXB6, HOXD9, HSD3B2, HSPA1B, HYAL2, ICAM1, ICAM2, IDH1, IDUA, IER2, IER3IP1, IFI27, IFIT1, IFIT2, IGFBP5, IKBKB, IL10, IL7, ING1, INTS6, IPPK, IRF7, IRF8, IRGQ, ISG20, ITGA5, KIAA0825, KIF3A, KLF12, KLF4, KLHL24, KLK6, KPNA3, KRABD4, KRT6A, LAMC1, LAMP1, LBR, LETMD1, LGALS1, LIG1, LILRB2, LILRB5, LMTK2, LRRC17, LRRC8E, LTBP2, LTBR, LUM, LYN, MAGED2, MAPK1, MAPKAPK3, MAPRE2, MARCHF10, MARCKS, MAST1, MCM10, ME1, MECR, MEF2C, MEIS2, MEOX1, MICB, MIXL1, MMAA, MMP11, MOB1B, MRI1, MRTO4, MTA1, MTHFD1, MUC20, MVD, MXRA7, MYCN, MYL4, MYO1A, MYO5B, NASP, NCOR1, NCS1, NDC1, NDC80, NDUFAF4, NDUFAF7, NDUFB2, NET1, NETO2, NLRC4, NME2, NPY, NR2F1, NR4A2, NREP, NSD2, NSG2, NUAK1, OBSL1, OGFRL1, OPLAH, OPRL1, OPTN, OR5A2, OR5M3, OR6M1, OTUB2, PABPN1, PAPOLA, PAQR5, PARD6B, PCDH7, PDE4C, PDIA3, PDIA4, PDK1, PEX3, PHLDB2, PIGC, PIP4K2A, PIR, PJA2, PLA2G3, PLA2G7, PLEC, PLEKHO2, PLIN4, PLK2, PLK4, POLE, POLH, POLQ, POLR2A, POU3F1, PPARG, PPM1D, PPM1K, PPP2R5B, PRKCA, PRKCSH, PRPF18, PSCA, PSMB8, PSMC2, PSRC1, PURB, QSOX1, RAB11FIP1, RAB29, RAD54L, RAMP3, RANBP17, RASGEF1A, RASSF2, REN, RFK, RFLNB, RFX1, RIC8B, RIDA, RIOK2, RIPK4, RIT2, RPL13, RPL22L1, RPL36AL, RPP40, RPRD1B, RPS28, RPS6KA3, RRP12, RWDD2A, RWDD3, RXFP1, RXRB, S100A6, SAP30BP, SART3, SC5D, SCFD1, SCGB2A2, SCN1B, SCO2, SEC11A, SEC11C, SEC61A1, SEC63, SELENOW, SENP7, SEPTIN11, SEPTIN7, SERPINA3, SET, SFPQ, SHH, SHMT1, SLC12A2, SLC12A4, SLC18A2, SLC1A5, SLC22A9, SLC27A2, SLC29A2, SLC38A12, SLC39A6, SLC39A8, SLC3A2, SLC48A1, SLC4A1AP, SLC7A7, SMOC2, SMTN, SNAI2, SNRPN, SNX16, SNX21, SNX7, SOX12, SPEG, SPPL3, SSB, ST14, ST3GAL4, STARD10, STING1, STK39, STN1, STON2, SUCLG2, SUMO1, SV2B, SYNDIG1L, SYNJ2, TAF4, TAF9B, TBCD, TCEA1, TEK, TERF1, THOC2, TIPIN, TM6SF1, TMEM121, TMEM156, TMEM167B, TMEM37, TMEM45A, TMEM64, TMEM80, TMPRSS3, TNFRSF10A, TNK2, TNKS2, TOMM20, TPST1, TRA, TRAPPC12, TRIM52, TRIP6, TSC22D1, TSKU, TSR1, TUBA4A, TXNIP, TYK2, TYR, UBE2D3, UBE2N, UCK2, UGCG, USP1, USP43, USP46, VCL, VEGFA, WDFY3, WDR36, WDR45, WEE1, WIPF1, WNT5A, XBP1, XPNPEP3, YY1, ZC3HAV1, ZCCHC8, ZHX1, ZNF263, ZNF326, ZNF532, ZNF618, ZNF644

Column: 1476-4598-12-70-S6.xlsx-c2_all_v3_1_symbols_7ARACNE_FAe-Unnamed_221
Genes (463): AASS, ABCA3, ABCB8, ABCC5, ACO2, ACSL6, ACVR1B, ADAM17, ADAM9, ADAMTS1, ADD3, ADGRB1, ADH1C, ADNP, ADRM1, AEBP1, AFF3, AGPAT1, AK2, AKIP1, ALDH6A1, ANG, ANKRD28, APOBEC2, APOBEC4, APOD, APPBP2, ARMCX1, ARRB1, ASXL2, ATP6V1E1, ATP7A, ATRNL1, ATXN7L3B, AURKAIP1, AVL9, AVPI1, B4GALT4, BACH2, BAX, BCAP31, BCAR3, BCORL1, BIRC5, BNC1, BNIPL, BRCA1, BTAF1, BTG1, BUB1B, C4BPA, CABIN1, CCDC137, CCDC68, CCN2, CCR1, CD27, CD5, CD55, CD63, CD9, CDC7, CDCA4, CDK14, CDKN1A, CEBPA, CEBPB, CELF1, CELF2, CERS1, CERS6, CFAP47, CHID1, CHMP2A, CKS1B, CLDN1, CLEC7A, CLIP3, CMAS, CNFN, CNN3, CNPY2, COL7A1, CPEB4, CRELD2, CRIP2, CRIPTO, CSF1R, CSF2, CSTF3, CTSH, CTSK, CUX1, DAAM2, DCAF7, DDIT4, DDR2, DECR2, DEFB121, DENND5A, DERL1, DGKD, DHX29, DNAJA3, DPH3, DPH6, DPP3, DSG2, DTL, DUSP1, DUSP6, ECI2, EFHC2, EFNA3, EI24, EID1, EIF2AK3, ELP5, EOLA1, EPAS1, EPB41, EPHA1, ERCC6L, ETF1, ETFA, FABP4, FAM3A, FASN, FBXL5, FKBP15, FMNL1, FOLR2, FOXA1, FSCN1, FSTL3, FZD5, G6PC2, G6PC3, GALNT14, GATA3, GATM, GFUS, GGA2, GGNBP2, GNA12, GNAS, GNB4, GP1BA, GPT2, GREB1, GSTA4, GTPBP3, GUK1, H2AZ2, HAT1, HBEGF, HCAR1, HEATR1, HERC2, HILPDA, HIPK2, HK2, HLA-DOB, HMCES, HNRNPDL, HSP90AA1, HSP90AB1, HSPA9, ID1, IFI16, IFI44, IFNG, IGF2, IGFBP3, IKBIP, IL11, INF2, INTS9, IRF2BPL, IRS1, ITPR1, JAK2, JUP, KBTBD6, KCNMA1, KDM7A, KIF11, KIF3A, KISS1, KLF4, KMO, KRT18, KRT6A, KRT7, LANCL3, LCP1, LDLRAD4, LITAF, LLGL2, LMBRD2, LMCD1, LNX1, LRCH2, LRRC15, LRRN3, LYRM2, MAD2L1, MAOA, MAP4K5, MARCHF2, MBD4, MBNL3, MBP, MDM2, ME3, MED1, MEIS2, MFSD1, MGST2, MICOS10, MITF, MLH1, MNS1, MOK, MPHOSPH9, MRPL13, MRTFA, MTAP, MTBP, MTHFD2, MUC7, MVK, MYH9, NAB1, NAGK, NCAPH2, NCDN, NDUFS2, NEUROG3, NFAT5, NIF3L1, NME7, NMRK1, NPEPPS, NPM3, NPS, NPVF, NR2C2, NR4A3, NRCAM, NTRK2, NUCLEOLIN, NUDT9, NUP43, OPRM1, OR10G4, OR5A1, OR5M11, PAEP, PAN2, PAQR3, PARN, PARP1, PCBP1, PCDHA9, PDAP1, PDE4DIP, PDHX, PF4, PHLDA3, PHYHIP, PIGF, PIK3R3, PIKFYVE, PLAUR, PLCB1, PLCB2, PLCB4, PLEK, PLEKHB1, PLEKHG3, PLK2, PLSCR1, PLXDC2, PLXND1, PMAIP1, PMEL, PMM2, PMP22, POLD4, POLR1G, PPIL1, PPP4R2, PRAMEF10, PRDM1, PRKCD, PRKRA, PRPS2, PRSS23, PSAP, PSAT1, PSMB5, PSMC3, PSRC1, PTAR1, PTPRE, PTPRZ1, PWP2, PYM1, PYROXD1, QPRT, RAB29, RAB5C, RAC1, RAC2, RAD54B, RALGDS, RANBP9, RBFOX3, RBM47, RBPMS2, RC3H2, RCC1, RCOR1, RGS1, RIN1, RNASE4, RNF11, RNF212, RPH3AL, RPL23, RPL28, RPS29, RRAGD, RRN3, RRP12, RUFY2, S100A10, SCRT2, SDC4, SDHD, SEC13, SEMA6A, SEPTIN9, SERPINA3, SERPINF1, SERPINI2, SESN2, SGMS2, SH3RF1, SHMT2, SKA1, SKA2, SLBP, SLC18A3, SLC1A5, SLC20A1, SLC22A9, SLC25A40, SLC25A46, SLC35H1, SLC39A6, SLC39A8, SLC3A1, SLC7A11, SLC7A6, SMOC2, SMPDL3B, SOX13, SOX7, SPART, SPG21, SPINT3, SPON1, SPP1, SRD5A1, SRP19, SRPRB, SRPX, SSX3, ST8SIA4, STARD13, STAT6, STC1, STIL, STX11, SYNGR1, TAAR2, TARDBP, TCF15, TCF7L1, TCL1A, TEKT1, TENM2, TENT5A, TFAP2C, TGIF1, THBS2, THY1, TIMP2, TM4SF18, TMEM47, TMPO, TMPRSS7, TMX4, TNFAIP2, TNFRSF9, TNFSF4, TNIP3, TOMM34, TOP3A, TPP1, TPT1, TRH, TRIM2, TRPS1, TSPAN13, TSPAN4, TUBB, TUBGCP3, TXNIP, UBA2, UBA52, UBAP2, UBE2D3, UCHL5, UCP3, UGP2, UPP1, UROS, USP8, VAMP5, VEGFA, VIRMA, VPS11, VPS13D, WASL, WDR33, WDR45B, WFDC1, WNT10A, WNT7A, WTAP, WWTR1, XIAP, XPNPEP1, XRCC3, YES1, ZBTB47, ZDHHC18, ZFP36L2, ZMPSTE24, ZMYM5, ZMYM6, ZNF253, ZNF354B, ZNF473, ZNF516, ZNF654, ZNF703, ZNF704, ZNF93, ZNHIT3

Column: 1476-4598-12-70-S6.xlsx-c2_all_v3_1_symbols_7ARACNE_FAe-Unnamed_222
Genes (461): ABCA1, ACLY, ACSF2, ACTR3, ACYP1, ADAM9, ADAP2, ADGRG2, AGBL5, AIF1, AK8, AKAP1, AKIRIN2, AKR7A2, ALDH8A1, ALDOC, ALPK2, AMOT, AMZ2, ANAPC5, ANXA10, ANXA2, AOAH, APOA1, APOB, APOBEC3C, ARHGEF12, ARHGEF28, ARPP21, ARRB2, ARV1, ASMTL, ATP2B1, ATP5F1C, ATP6AP1, ATP6V0B, B4GALT3, B4GALT5, BET1, BEX5, BIRC5, BLM, BNIP3L, BTN3A1, BTRC, C3, C4BPB, C6, C6orf62, CABYR, CACNB2, CADM3, CAMSAP1, CAMSAP3, CAPNS1, CAPZA3, CARTPT, CBLN3, CCDC92, CCNA2, CCNG1, CCNL2, CCPG1, CCT2, CCT8, CD68, CD72, CD9, CDH11, CDH22, CDH3, CDH5, CDK17, CEBPA, CELSR3, CEMIP, CENPA, CENPK, CEP170, CFAP52, CHMP2B, CHSY1, CIDEB, CILK1, CIMIP1, CITED2, CKLF, COA8, COL18A1, COL6A1, COMMD5, COPS3, COTL1, CPE, CPS1, CRADD, CRYAB, CSPG4, CTSC, CUL4B, CXADR, DACH1, DARS1, DARS2, DEFB123, DIS3, DLGAP5, DNAH9, DNTT, DOCK4, DPM2, DUSP15, EBP, ECM2, EFHD1, EIF2S1, EIF5B, ELK3, ELL2, EMP2, EOMES, EPHA4, EPHB4, EPM2AIP1, ERCC8, ERP29, ESRP1, ETF1, ETNK1, ETS1, ETV5, EYA3, F3, FADS3, FAM107A, FAM110B, FAM151B, FAM171A2, FAM181B, FAM3C, FBXW4, FCGR2B, FEN1, FERRY3, FGFR1OP2, FIG4, FILIP1L, FOSL1, FOSL2, FOXO4, FOXQ1, FRMD4B, FRMD6, FRY, GADD45B, GALNS, GALNT3, GEN1, GFUS, GHR, GIGYF1, GINS1, GK5, GLA, GLMP, GMPR, GOSR2, GPM6B, GRM4, GSTA4, GYS1, H2AC11, H2AC21, HAUS6, HDGFL3, HEXB, HLA-DPB1, HMGA2, HOPX, HOXB9, HOXC9, HS3ST6, HSPA12A, HSPA14, HSPA1B, HSPA2, HSPA9, IFI44L, IFNGR1, IFT74, IGF2R, IKZF4, IL1B, IL1RAPL2, IL7R, INSL6, INSR, ITGA3, ITPR1, JAG1, KCNG1, KCTD14, KDM5B, KIAA0040, KIF18B, KIF1C, KLHDC10, KLHL29, KPNA1, KRT17, KRT8, LAMC1, LAMTOR4, LAT2, LDLR, LGI1, LLGL2, LMCD1, LPAR2, LPP, LRIG1, LRP5, LRRC20, LRRC58, LTB4R, LY6E, MALL, MAN2A1, MCF2L2, MCM4, MCM6, MDC1, MED12, MED18, MED22, MET, METAP1, MFSD12, MGAT2, MGLL, MPL, MPP7, MPZ, MRI1, MRPL23, MRPL38, MSMO1, MTAP, MTRF1L, MVD, MYBL2, MYH14, MYRF, NAALAD2, NDUFB5, NEFM, NHLH2, NIPAL4, NKD2, NME7, NPY, NQO2, NR1H2, NR4A2, NR4A3, NUP153, NUP155, NUP62, OCRL, OPN1LW, OR10G7, OR4D6, OR5K2, ORM1, OSBPL2, OXCT1, OXT, P4HA1, PABPC1, PADI4, PAPPA, PAX5, PAX7, PCDH9, PCDHGC4, PDGFC, PDK4, PHACTR2, PHF3, PHLDA3, PIGH, PIK3IP1, PIN4, PIR, PKP4, PLEKHG1, PLK1, PLXDC2, PNP, POLR2C, PON2, PPFIA1, PPID, PPM1N, PPRC1, PRC1, PRDX3, PRDX4, PRKAG2, PRKX, PROX1, PRRT3, PSD, PSMB9, PSMC4, PSMD11, PSPH, PTPN1, PTPRF, PTS, PUDP, PUM2, PWP2, PXDN, PYROXD2, RAB15, RAB27B, RAB6B, RAD1, RALGDS, RBM25, RBM4, RBM6, RDH11, RERGL, RETREG1, RFC5, RFTN1, RGS20, RGS7BP, RICTOR, RILPL2, RNF14, ROPN1L, RPL30, RPL32, RPS19BP1, RPS6KA1, RRAGD, RUNDC3B, RWDD3, SCAMP5, SCFD1, SENP6, SERBP1, SERPINB4, SETMAR, SGK1, SGPP1, SGSM2, SH3TC1, SHMT1, SHPK, SIDT1, SKIC3, SLC12A9, SLC13A2, SLC22A2, SLC25A40, SLC4A7, SLC6A8, SLC7A2, SLC7A5, SLC9A6, SLF2, SMAD7, SNRNP48, SNRPA1, SNRPD3, SNW1, SOCS3, SOX15, SPAG5, SPARC, SPCS1, SPDL1, SPON2, SPRY2, SPTBN1, SQSTM1, SREBF1, SRP68, SRSF3, ST6GAL1, STX18, STXBP2, STYK1, SVEP1, SYT12, SYTL1, TBK1, TCAF1, TCEA3, TEAD1, TGM2, TIPIN, TJP2, TLE1, TM2D1, TM2D2, TMBIM6, TMED10, TMEM123, TMEM132E, TMEM47, TMPRSS12, TNFAIP8, TNFRSF12A, TNFRSF21, TNFSF13, TP53INP1, TPCN1, TPO, TRAIP, TRIM26, TRRAP, TSC1, TSPAN1, TTI1, TXNIP, UAP1, UBA7, UBE2L6, UBE4B, UBR3, UBXN1, UCK2, UNC119, UNC5B, UNC5C, USP34, VEGFA, VEGFC, VIPR2, VPS11, VPS41, WDHD1, WTAP, WWC1, XPNPEP2, ZC3H6, ZC3HAV1L, ZFAND4, ZNF165, ZNF274, ZNF454, ZNF703, ZNHIT3, ZPBP2, ZSCAN5B, ZSWIM6

Column: 1476-4598-12-70-S6.xlsx-c2_all_v3_1_symbols_7ARACNE_FAe-Unnamed_223
Genes (455): ABCB7, ABTB2, ACSS1, ACVRL1, ADD2, ADRM1, AKAP1, AKAP11, AKAP12, ALKBH3, ALPG, ANKRD30B, ANTKMT, AP3M1, API5, APLNR, APOLD1, ARF6, ARHGAP25, ARHGEF10, ARHGEF18, ARVCF, ASB6, ASPM, ATP2A3, ATP5PB, ATP6V1A, AZGP1, B3GALNT1, B4GALT2, BCL2L1, BCL2L2, BCORL1, BDP1, BEX3, BICRAL, BRAF, BRCA2, BTG2, BUB3, C10orf62, C19orf47, C5, CACHD1, CACNA1D, CAMSAP1, CAMTA2, CAND2, CAPN6, CASP1, CASP5, CAV2, CAVIN1, CBR3, CCDC107, CCL13, CCL19, CCL2, CCL5, CCN1, CCN5, CCND1, CCNE2, CCR2, CD109, CD320, CD34, CDA, CDC42EP3, CDK19, CDKN1A, CEACAM5, CELA1, CELF2, CFAP73, CGB5, CHAF1A, CHD1L, CHI3L2, CHML, CHST11, CHST2, CLCN5, CLDN1, CLDN18, CLDN7, CNN2, COL5A2, COL5A3, COL6A2, COPA, CORO1A, CORO1C, COX18, CSNK1G3, CTBP1, CTSB, CTSE, CUTA, CXADR, CYB5R2, DAZAP1, DDOST, DDX18, DDX31, DDX60, DEFB124, DGCR2, DHRS7B, DHX35, DLGAP5, DMWD, DNAJB6, DNAJB9, DNASE1L3, DPH2, DUSP1, DUSP9, EBP, ECD, ECI1, ECI2, ECT2, EDN1, EIF2S1, EIF3A, EIF3I, ELOVL6, EME1, EMP1, EMP2, EMP3, ENAH, ENDOD1, ENTPD2, EPRS1, ERBB2, ERP29, EXTL3, EYA1, FAM162A, FANCC, FAR2, FARP2, FAXDC2, FBLL1, FBN1, FBXO5, FBXW11, FCAR, FILIP1L, FNDC11, FOXC2, FRMD3, FRMD4B, FRMPD2, FRYL, FSCN1, GAB2, GABARAPL2, GAD1, GADD45B, GALNT1, GCH1, GDF10, GHRL, GLCCI1, GLS, GNA13, GOLGA2, GPR31, GPX2, GPX7, GRB2, GREM1, GRM5, GSTT2, GTF3A, GUCA2B, H2AX, H4C11, HAND1, HCAR3, HDAC9, HEBP2, HHEX, HINT3, HMGB3, HOOK1, HOXA4, HP, HPS3, HYCC2, IDH1, IER5, IFIT2, IFRD1, IFT81, IKZF3, IL10RB, IL11, IMPACT, IMPDH2, INHBA, INPP1, IPO5, IQCK, ISG20, ITGAV, ITGB5, ITPR3, JADE2, JTB, KCNJ3, KCNMB4, KDM1A, KDM6B, KITLG, KLHL21, KRT2, LCN2, LDB2, LRPPRC, LRRC71, LSM10, LSM5, LTB, LYST, MADD, MAFG, MALSU1, MAP2K1, MAP3K14, MAP3K5, MAST4, MCM4, MCM6, MED9, MEF2A, MEF2C, MEGF9, MELK, MEX3B, MGAT2, MICAL1, MLLT11, MMP2, MOAP1, MOCOS, MPDZ, MRC1, MRPL54, MRPS9, MSANTD3, MSANTD4, MSH6, MSI1, MTFMT, MTFR2, MTM1, MTSS1, MYBL1, MYH9, MYL9, MYO9A, NDUFB7, NDUFS6, NEU1, NEXN, NFATC2IP, NFIA, NIPBL, NNT, NOA1, NOVA1, NR1H2, NSMAF, NTN1, NUCB2, NUP107, NUP54, NXPE4, OAS2, OCA2, OMG, OPLAH, OPRPN, OR2H2, OR4D11, OR51B4, OR5V1, OR6S1, OR8B3, ORMDL2, OSR1, OXCT1, OXTR, P2RY14, P3H3, PALD1, PARD6B, PAX4, PC, PCDH11Y, PCDHA5, PCK1, PCP4, PCSK6, PDLIM3, PELI1, PGAP6, PGM1, PHC1, PI4K2A, PIRT, PKIB, PLAUR, PLIN4, PLPP1, PMAIP1, PNPLA6, POC5, POGLUT1, POLA1, PPIP5K1, PPM1D, PPP1R12A, PPP1R12B, PRDX3, PRIM2, PRKACG, PSIP1, PSMC5, PTGER3, PTGES, PTGFR, PTPN3, RAB14, RAB42, RAD51AP1, RAD9A, RANBP6, RARRES2, RBM28, RELB, RGR, RGS20, RGS4, RGS9, RHOT1, RIGI, RND1, RPAP3, RRS1, RUBCN, S100A10, SAC3D1, SAMHD1, SELENOP, SEMA6D, SERINC3, SFTPC, SFTPD, SIRPA, SIX2, SLC10A1, SLC16A3, SLC25A11, SLC38A10, SLC7A5, SMCO4, SMG1, SNAP25, SNED1, SNRPA, SNRPC, SNX1, SNX15, SNX2, SOAT1, SOD2, SOSTDC1, SPAG9, SPAST, SPATA31A3, SPCS2, SPIN4, SRC, SSR1, ST6GAL2, STAT5A, STK11, STK17B, STX7, SYNGR2, SYNJ2BP, SYT12, TAL1, TARDBP, TBC1D2B, TBX2, TCL1B, TEAD4, TFB2M, TFPI2, TLE1, TLE4, TM4SF1, TMC6, TMEM170A, TMSB10, TMT1A, TNFAIP8, TNFRSF10D, TNS1, TOP2A, TOP2B, TPR, TRIM2, TRIM23, TRPC1, TSHZ2, TSPAN9, TST, TTN, TXNIP, TXNL4A, UBE2E1, UBE3B, UPK3BL1, URB1, USP18, UXS1, VANGL2, VDAC3, VDR, VEGFB, VRK1, VRK3, VSIG1, WBP4, WDR33, WDR46, WIPI2, WNT2B, WSB2, ZCCHC14, ZKSCAN5, ZMYND10, ZNF157, ZNF23, ZNF362, ZNF623, ZNF747, ZSCAN26

Column: 1476-4598-12-70-S6.xlsx-c2_all_v3_1_symbols_7ARACNE_FAe-Unnamed_224
Genes (449): AAK1, ABCC6, ACAA2, ACE, ADCY6, ADGRL1, ADRA1A, AGBL5, AHCYL1, AIMP2, ALDH16A1, AMN, ANKRD6, ANO1, ANXA1, APBB1, APOBEC2, ARF6, ARHGEF40, ARID5B, ARL4C, ARMC1, ARTN, ASPRV1, ATG13, ATG4D, ATL2, ATN1, ATP6V1G2, ATXN3, AZGP1, BACH1, BASP1, BATF3, BAZ1A, BAZ1B, BBIP1, BCAR1, BIVM, BLTP1, BRAF, BSPRY, C11orf58, C14orf93, C1R, CA12, CABYR, CACNA1E, CAPRIN2, CAV1, CBX3, CC2D1A, CCDC59, CCNB2, CCNE2, CD14, CD164, CD200, CD22, CD3D, CD44, CD84, CDC27, CDC42EP4, CDH5, CEP152, CEP72, CEP85, CERS6, CFB, CHI3L1, CLDN11, CLGN, CLTA, CNN1, COL15A1, CORO2A, COX6A1, CPLX1, CPSF4, CREBZF, CRIP2, CROT, CRYM, CST2, CSTA, CTPS1, CTSB, CTSD, CTSG, CTSS, CYCS, CYLD, CYP2E1, CYP39A1, CYP7B1, CYTH4, CYTIP, DAP3, DEFA1B, DEFB125, DEGS2, DENND1B, DENND5B, DHFR, DHH, DNAJC9, DPYSL3, DUSP1, EBF1, ECI2, EFHD2, EGLN3, EHMT1, EIF5, EMG1, EPS8L1, ERRFI1, FADS3, FAM184B, FAM219A, FAP, FBP2, FCRLA, FEN1, FGFBP1, FILIP1L, FMO2, FNDC3B, FOLR1, FRZB, FSD1, FSTL1, FYN, FZD7, G6PC3, GAL3ST1, GCGR, GCNT2, GDF10, GJD2, GLA, GLT8D1, GNG7, GNS, GOLM1, GPATCH4, GPD2, GPRASP2, GRM2, GSTP1, GTPBP10, GTPBP6, GZMB, HACD4, HCN2, HDHD2, HERC4, HEY2, HHEX, HLA-DQB1, HLA-DRA, HOXC4, HPCAL1, HS6ST1, HSPA2, HSPE1, ICA1, ICAM4, IER3IP1, IFIT1, IFNB1, IGF2BP1, IGF2BP3, IGFBP7, IGL, IKZF1, IL10RB, IL31RA, IL7R, ING3, IPO5, IRAK3, IRF7, IRX5, ISL1, ITGAL, ITPKB, IVNS1ABP, JADE2, KAT6A, KCNN1, KCNQ4, KDELR3, KDM2A, KIF3A, KIZ, KPNA5, KRT15, KRT23, L3MBTL4, LARP1, LCP1, LEF1, LMNB2, LPAR6, LRIF1, LRIG3, LRRN1, MAG, MAGED1, MAGEE2, MAL2, MAP2K3, MAPK11, MAPK13, MAPKAPK3, MCM5, MCM7, MCMBP, MED23, MEGF11, METTL1, MIB1, MICAL2, MIDN, MMP8, MMUT, MOK, MPRIP, MRPL19, MRPL38, MRPL57, MRPL9, MRPS6, MRS2, MSX1, MT-ND4L, MTERF4, MTFR1, MTX3, MYL12A, MYL2, MYO5B, NAT9, NDC80, NDUFB1, NDUFS6, NEU2, NEUROD2, NFATC1, NFIC, NFIL3, NFYA, NOXO1, NPY1R, NPY5R, NR1H4, NR2E1, NRG1, NSUN2, NTN4, NUCB1, OLAH, OMP, OPN5, OR13D1, OR8A1, ORMDL3, OXR1, P2RY1, PAM, PARD6A, PARM1, PARP1, PAX3, PBK, PCDHA6, PDE5A, PDE6D, PHB2, PHLDB1, PIK3R5, PLAGL1, PLPP1, PLXNA3, PM20D2, PMM1, PMS1, PNPLA8, PNRC1, POC1B, POFUT1, POLA1, PON2, PPARD, PPP1R7, PPP2R2A, PPP2R5A, PRAM1, PRDX1, PRIM1, PRKAG2, PRKCH, PSMC6, PSMD8, PTDSS1, PTGS2, PTTG1, PURG, RAB35, RAB6C, RAB8B, RABEP1, RABGGTA, RAD54B, RAD54L, RASSF4, RBBP4, RBM14, RCAN3, RELL1, REPIN1, RHO, RHOBTB1, RNF24, RNFT1, ROR2, RPL23A, RPL30, RPL32, RPL37A, RPL7, RPS16, RPS27A, RPS6KA5, RUNX1, S100B, SAMSN1, SAP30, SCG2, SCRG1, SDHB, SDK2, SEMA4G, SEMA5A, SEPTIN8, SERPINE1, SERTAD1, SFXN3, SHOX2, SIAE, SIDT1, SKIC8, SLC11A2, SLC16A3, SLC25A17, SLC25A35, SLC25A6, SLC26A2, SLC2A4, SLC2A6, SLC30A1, SLC39A14, SLC67A1, SLC6A5, SLC7A2, SLITRK1, SMARCA2, SMOX, SNRNP70, SNRPB2, SNX16, SOCS2, SOCS3, SOSTDC1, SPCS2, SPINK2, SPON1, SPRY2, SQOR, SSBP2, ST3GAL1, ST3GAL6, ST8SIA2, STOM, SULT1A2, SYNDIG1, SYT15, TAB2, TACC3, TAFA4, TCEAL7, TCF4, TENM2, TFAP4, TG, TGFB1I1, TGFBR1, THYN1, TK1, TMBIM6, TMEM138, TMEM38B, TMEM86A, TMT1A, TMX4, TNFRSF17, TOP1, TOP2B, TPST2, TRAM1, TRAPPC10, TRIM37, TRMT6, TSHZ2, TSPAN7, TST, TTN, TWSG1, TYSND1, UBE2E1, UBE2N, UBL3, UGT8, UNKL, UTP3, UTY, VCAN, VIM, VKORC1L1, WASHC3, WDR55, WNT5B, XCL1, YPEL1, YRDC, YWHAH, ZBTB18, ZC3H4, ZFAND5, ZFP36, ZFP37, ZNF148, ZNF211, ZNF365, ZNF367, ZNF397, ZNF91

Column: 1476-4598-12-70-S6.xlsx-c2_all_v3_1_symbols_7ARACNE_FAe-Unnamed_225
Genes (437): ABCB1, ABCG1, ABHD17A, ACACB, ACAD10, ACOX1, ACRBP, ACTA2, ACTG1, ADAD1, ADAM12, ADAMTS2, ADCY3, ADGRG1, ADM, AFF1, AGO2, AHCY, AKR1C3, ALCAM, ALDH1A1, ANAPC5, ANGPTL7, ANKRD29, APOC2, ARAP3, ARRDC3, ARVCF, ASB6, ASXL1, ATM, ATOSB, ATP5MC2, ATP5MC3, ATP6V0E1, ATP7A, ATP9B, AXL, B4GALT5, BAX, BCL2A1, BCL2L1, BCL7A, BCL7C, BEAN1, BEX1, BHLHE40, BIRC3, BRAT1, C11orf58, C1GALT1, C1S, C1orf216, C4BPB, C8orf33, CARHSP1, CCN4, CCNC, CCND1, CCND2, CCP110, CCR6, CCT7, CD164, CD28, CDC42EP3, CDK16, CDKN2B, CEBPA, CENPM, CETN3, CFL2, CH25H, CHI3L2, CKS1B, CLNS1A, CLSPN, CLU, CNGB1, CNN1, CNOT2, COL9A3, CORO1C, COTL1, CPB1, CPEB3, CPS1, CREB3L2, CREBRF, CREBZF, CTBS, CTPS1, CTSO, CXCL12, CXCL5, CXCR2, CYP4V2, DCAF13, DCAF4, DDIT3, DDX21, DDX39A, DEFB128, DEFB4B, DHCR7, DIDO1, DOCK5, DOCK9, DOT1L, DPT, E2F4, ECI2, EHBP1, EHD3, ELAVL2, ELOVL6, EMP3, EPG5, EPRS1, ERCC1, ERCC6, EXOC3L2, F2RL3, F5, FAM217B, FAM3B, FAM3C, FASTKD2, FBXO34, FCRLA, FES, FEZF2, FGB, FGD2, FGF1, FGF11, FGF8, FNBP1, FOXP1, FPR3, FREM2, FRZB, G3BP1, GADD45B, GAS7, GATAD2A, GHITM, GMFB, GMPR, GMPS, GNAI1, GNG10, GNS, GPATCH4, GPX5, GRAMD4, GRID2IP, GYG2, GZMK, H1-1, H1-3, H2AC20, H2BC5, H4C2, HACD4, HAUS7, HDAC9, HELB, HEY1, HLA-DRB4, HMGCS1, HOOK1, HRH2, HSD17B11, HSPA13, HTRA2, HUNK, HYAL4, IGDCC4, IGF2, IGFBP7, IL17RA, IQUB, IRS1, IRX6, ITGA6, ITGB5, KAT6A, KCNMA1, KCNN3, KCTD12, KIF4A, KIR2DL1, KISS1R, KLHL13, KLRC1, KRT18, KRTAP13-1, LAMA5, LGALS1, LGMN, LHPP, LIMK2, LMAN1, LRIG1, LRRC14, LRRFIP1, LSM3, MAF, MAFB, MAGEA12, MAK, MAOA, MATN3, MAZ, MCC, MCM4, MED29, MEIS2, MEST, MET, MGLL, MGST3, MICAL3, MLKL, MMP1, MORF4L2, MRPL48, MSH3, MT1X, MTPAP, MYADM, MYB, MYL12B, MYL7, MYRF, NAA20, NCF2, NCK2, NDUFA8, NFYA, NLN, NNMT, NQO1, NR2F2, NRDC, NRIP3, NRP1, NSF, NUSAP1, NXF1, OAS3, OGFOD3, OLFM2, OLFML2B, OR52A1, OR52A5, OR6C1, P2RY2, PAG1, PAGE1, PARM1, PCLAF, PECAM1, PEX3, PFKL, PHC1, PID1, PIDD1, PLEKHO1, PLIN3, PLXNC1, PMAIP1, PMM2, POC5, POLD2, PPBP, PPM1B, PPM1E, PPP1R14B, PRKACA, PRKACB, PRNP, PROK2, PRR16, PSMA4, PSMC2, PSMC3IP, PSMD1, PTGES, PTGR1, PTGR3, PTGS1, PTH2, PTP4A1, PXDC1, PXK, R3HDM4, RAB31, RAC3, RALYL, RASL11B, REG1A, REP15, RIDA, RIT1, RLN2, RNF125, RNF141, RPL14, RPL36A, RPS15A, RPS26, RPS28, RPS6KA1, RPTN, RUSC1, RUSF1, RXYLT1, SAC3D1, SAMM50, SCCPDH, SCYL3, SDHB, SEC22A, SELENOP, SEMA3F, SERPINB10, SERPINB3, SERPINB6, SERPINE1, SF3B4, SFRP1, SH3PXD2A, SHCBP1, SHMT2, SIDT2, SIRPB1, SLC16A3, SLC25A40, SLC25A43, SLC28A2, SLC2A3, SLC35A3, SLC45A3, SLC6A13, SLC7A5, SLCO4C1, SMOC1, SMTNL1, SP110, SP3, SPARC, SPNS2, SPP1, SREK1, SRM, SRSF5, SRSF7, SRSF8, SSPN, ST6GAL1, STAM2, STARD3, STAT3, STK17B, STRN3, STX1A, SULT1A1, SUMO1, SYCP1, SYN1, SYNCRIP, SYT11, SYT4, TACC3, TAPBP, TBC1D7, TCAF1, TCF4, TDP1, TDRD9, TENM1, TENT5C, TERF1, TET2, TIMM17A, TINF2, TMC4, TMC6, TMPO, TNF, TNFRSF11A, TNFRSF12A, TNFRSF19, TNFSF10, TNPO1, TOP1, TOP2A, TOX4, TP53, TP63, TPX2, TRAFD1, TRIP10, TRNP1, TSPAN11, TSPAN5, TSPYL2, TSTD1, TTL, UBE2G1, UBE2U, UBL3, UPP1, UQCRFS1, VPREB1, VPS50, WBP11, WBP1L, WDR11, XRCC3, XYLT2, ZBED2, ZC3H3, ZDHHC21, ZDHHC9, ZFAND2B, ZMIZ1, ZMYND8, ZNF2, ZNF202, ZNF253, ZNF30, ZNF534, ZNF77, ZWILCH

Column: 1476-4598-12-70-S6.xlsx-c2_all_v3_1_symbols_7ARACNE_FAe-Unnamed_226
Genes (440): AASDHPPT, ABCB10, ABCD3, ABLIM3, ACADVL, ACO2, ACP6, ACVR1, ACYP2, ADAM9, ADARB1, ADD3, ADGRG1, ADM, AGL, AKNA, ALDH3A2, ALOX5, ANAPC1, ANGPTL2, ANKRD46, APLN, APOLD1, ARHGAP30, ARPC4, ATP13A2, ATP5PO, BABAM2, BCL2L11, BEX3, BIRC5, BOLL, BPGM, BPIFB1, BRD8, BRIP1, C1D, C2orf68, C9orf78, CA9, CACNA1B, CALCOCO1, CALD1, CAMLG, CAVIN2, CCDC6, CCND1, CCND2, CCT2, CCT6A, CD2AP, CD3E, CD55, CD72, CD83, CDC123, CDC42EP5, CDH15, CDK8, CDR2L, CELF2, CFHR3, CFL2, CHGA, CKS1B, CLU, CNNM1, COCH, COL1A2, COL2A1, COL6A2, COPZ2, CPB2, CPSF2, CPVL, CRABP1, CRLF1, CRY1, CS, CSNK1G3, CTPS1, CTSC, CUX2, CXCL1, CYBRD1, CYP4V2, CYSRT1, CYTH4, CYTIP, DAB2IP, DAGLB, DCANP1, DCLRE1C, DCUN1D1, DDX19A, DEFB130A, DGAT2, DHFR, DHRS3, DKK3, DLAT, DNAH7, DNAJB14, DNPH1, DPM3, DPYSL2, DUSP10, DUSP7, EBF2, EGR3, EIF3K, EIF5B, ELL2, ENAH, EPB41L4A, ERH, ERO1B, ETV5, F12, FABP5, FANCL, FBXO38, FERMT1, FGFRL1, FGL2, FNBP1, FST, GADD45A, GAL3ST1, GALNT10, GALNT6, GAS2L3, GATM, GCM1, GEMIN4, GGA3, GHRHR, GIPR, GLOD4, GLS, GLT8D2, GNAI2, GPX3, GRM3, GSS, GSTA2, GSTM3, GSTO1, GSTT2, GUCY1A1, GZMA, H1-3, H2BC12, H4C7, HCLS1, HEXIM1, HJURP, HLA-DOA, HLA-DPB1, HLTF, HMGB1, HOMER3, HOXA2, HOXB5, HPCAL1, HRK, HSPH1, HYLS1, ICMT, ID2, IDO1, IFIT1, IGFBPL1, IKBKB, IL18RAP, INHBE, INPP5J, ITGA7, ITM2C, ITPR1, JPH1, KCND3, KCNS1, KDM4B, KEAP1, KIAA0232, KIAA0930, KL, KLF7, KLHDC9, KLHL18, KLRD1, KRT19, KRT35, LAMA2, LAMA5, LARP6, LHB, LIG3, LIMK2, LIPE, LMNB1, LPAR3, LRP8, LSM10, LY6E, LY75, LYN, LYPD1, MAL, MALL, MAP3K5, MAP4, MAP4K5, MAP9, MAPK11, MASP1, MAST4, MBIP, MBTD1, ME1, MED8, MESP1, METTL21A, METTL27, MGAM, MGAT4B, MIMS2, MIPEP, MIS18BP1, MLH3, MMP25, MN1, MORN3, MPI, MPL, MRPL47, MRPS22, MRPS35, MSRB1, MTHFD1, MTIF3, MTSS2, MYG1, MYL5, NACC1, NAP1L1, NAV1, NCF4, NCR1, NDUFAF1, NDUFV2, NFIA, NFYB, NGLY1, NMRK1, NOC4L, NOTCH1, NPL, NPR2, NPR3, NPY1R, NRIP1, NRXN1, NTN1, NUDT4, NUDT5, OAZ1, OGDHL, OGN, OPN1SW, OPRD1, OR4N2, OR51M1, ORC1, OTUB1, OTUD6B, P2RX6, P2RY4, PADI2, PAX3, PBX1, PCDH18, PCDHAC1, PCF11, PCOLCE, PDP1, PEA15, PEX11B, PHF11, PIM1, PKP4, PLAAT1, PLS3, PLTP, PNO1, POLA1, POLD2, POP5, POSTN, POU3F1, POU5F1, PPAT, PPP1R3B, PRIM2, PRKCZ, PRMT9, PRNP, PROS1, PSIP1, PSMB9, PSMD2, PTPN12, RAB22A, RAB3IL1, RACGAP1, RACK1, RAG1, RANGAP1, RASGRF2, RASSF2, RB1, RBM10, RBM26, REV1, RFX2, RHOA, RIIAD1, RIPK3, RNF150, RPS7, RRN3, RTF1, RYR1, S1PR4, SCAF1, SCARB2, SDC1, SEH1L, SEL1L3, SELENOO, SELENOP, SEMA3A, SEMA3C, SEMA7A, SH2D1B, SH3YL1, SHC2, SHROOM3, SLC12A2, SLC25A44, SLC25A6, SLC28A1, SLC2A10, SLC36A3, SLCO1C1, SLPI, SMAD3, SNRPN, SNX9, SPARC, SPARCL1, SPC24, SPIN1, SPON2, SPOP, SPTLC3, SRPK1, SRRM2, SRSF9, SRXN1, SSH2, SSPN, STAT6, STIM2, STMN2, STX3, STX5, SVIL, SYNGR1, SYNM, SZRD1, TALDO1, TAP2, TARS1, TAX1BP3, TBCA, TBCC, TDG, TEAD4, TECPR2, TFF1, TIAM1, TIMM9, TM6SF1, TMED4, TMEM140, TMEM14A, TMEM158, TMEM171, TMEM216, TNFRSF10B, TOM1L2, TOMM40, TOX, TP53INP2, TPD52, TPM1, TPM2, TPPP3, TPST1, TPX2, TRAF4, TREM1, TSC22D1, TSHZ3, TSTD1, TTLL12, UBA3, UBE2C, UBL5, UNC5C, UQCC5, USP8, UTP6, VAV1, VCL, VLDLR, WNT6, YAP1, YARS1, YTHDC1, YWHAE, ZBTB33, ZFP42, ZNF217, ZNF267, ZNF3, ZNF57, ZYX
